Source: Rummagene, which extracts columns of genes from supplementary tables. Genes are given as human symbols even where the study used another organism, and not in the table's order.

Genes (13): NOTCH1 CRKL ALK HIF1A ATRX GEN1 CDKN2A CDKN2B AR NF2 RBM10 PDCD1 CHEK2
Column: medi-103-e36992.nxml-Table_1-Gene

Paper: PMC10798760
